Paper: PMC12025080
Gene lists read by software from the paper's tables and supplementary files (Rummagene). Names were converted to human gene symbols, whatever the organism studied; row order is not kept.

Column: bioengineering-12-00344.nxml-Table_4-Number; bioengineering-12-00344.nxml-Table_5-Rank
Genes (8): ACKR2 DIO2 C3 C5 C6 C4A C2 MAB21L3
